Source: Rummagene, which extracts columns of genes from supplementary tables. Genes are given as human symbols even where the study used another organism, and not in the table's order.

Genes (5): KMT2A, KMT2C, SETD1A, SETD1B, SETD7
Column: v1.xml-Table_1-H3K4_demethylases

Paper: PMC5764164
